Paper: PMC2683815
Gene lists read by software from the paper's tables and supplementary files (Rummagene). Names were converted to human gene symbols, whatever the organism studied; row order is not kept.

Column: 1471-2105-10-116.nxml--Abbreviation
Caption: in all tissues and 493 (95%, of the CGIs) were defined in at least **1**  Unique CpGs and CGIs defined by the HEP dataCD4CD8DFDKDMFLFSMHM-SM
Genes (6): FLT3LG, DMPK, CD4, CD8A, DOLK, CFD
